Paper: PMC7797224
Source: Rummagene, which extracts columns of genes from supplementary tables. Genes are given as human symbols even where the study used another organism, and not in the table's order.

Column: CTI2-10-e1238.nxml--Unnamed_0
Caption: vary between iNK and mNK cells. 34 Human mNK cells express the chemokine receptors CXCR**1**  Chemokine receptor and ligands in NK cell subsets in mouse and humanHumanCCR5CCR7CXCR1CXCR2CXCR3CXCR4CX3CR1S1P5CR23 (Cmklr1)
Genes (8): CXCR4, CCR7, CXCR1, CXCR3, S1PR5, CX3CR1, CXCR2, CCR5
